Source: Rummagene, which extracts columns of genes from supplementary tables. Genes are given as human symbols even where the study used another organism, and not in the table's order.

Genes (13): SIRT3, FOXO1, MFF, FIS1, MFN2, FUNDC1, MFN1, OPA1, MAP1LC3A, PGAM5, SIRT1, ATP8A2, FOXO3
Column: Data_Sheet_1.doc-1-abbreviations
Caption: The composition and nutrient levels of the basal diet of sheep are shown in **Supplementary Table 1**  Click here for additional data file

Genes (14): SIRT3, MAP1LC3A, FOXO3, MFN1, FIS1, SIRT1, FOXO1, GAPDH, MAP1LC3B, MFF, OPA1, PGAM5, FUNDC1, MFN2
Column: fvets-09-842259.nxml--Unnamed_0
Caption: computed using the 2−ΔΔCT method. The primers used for RT-qPCR analysis are exhibited in **Table 1**  Premier sequences used for real-time PCRFUNDC1PGAM5LC3ALC3BDRP1FIS1MFFOPA1MFN1MFN2PGC-1αSIRT1SIRT3FOXO1FOXO3GAPDH

Paper: PMC8831900
